Source: Rummagene, which extracts columns of genes from supplementary tables. Genes are given as human symbols even where the study used another organism, and not in the table's order.

Genes (659): JCHAIN SSR2 UQCRQ CD22 HNRNPC NKG7 TMT1A AP1S2 ISG20 POU2F2 SPCS2 CAPG TMEM258 PCDH9 MT2A ADK RBX1 PSMB3 SERF2 SNRPE HNRNPA2B1 SLC25A3 TRAF4 RPL22L1 ORAI2 PA2G4 CXXC5 TUBA1C TXN2 ILF2 SND1 SSBP1 MIF TPRKB CCS ANP32E DEF8 SEC13 FUNDC2 FOS ANP32A NDUFAF3 ANXA2 TCP1 NAGK MT-ND5 UBE2G1 CCT8 PFN1 BLCAP SMC4 TMED10 HSD17B10 HMGB1 ERP29 NME1 RNF7 OTUD1 CANX VDAC2 PPM1G ACTG1 TUBB4B HSPD1 TWF2 SPI1 EAF2 TCF4 DDT CD24 DNAJC9 GSTP1 PSMG2 ZNF706 LSM4 SSR4 TLR10 PSAP CKLF UQCRH CPNE5 ITGA4 HSPE1 PNOC TMEM205 GRN BCL7A DECR1 PLPP5 CD40 HLA-DQB1 TPD52 TMEM147 POLR2L UBE2J1 HHEX HSP90B1 ENO1 ATP6V1F RPS27L XRCC6 ATP6V0E1 TUFM ARPC2 GUCD1 CALR TPM4 CCT6A HSPA5 HLA-DPB1 NDUFAB1 PSMB7 DUT MCM7 CHCHD10 LAT2 ADI1 NDUFA1 TUBA4A UQCRC2 LMO4 MRPL21 VIM MT-ND4 RAB30 CCT2 PRELID1 SEC11C SRI ID1 SNRPB2 AHSA1 IPO5 EIF2S2 MRPL24 PYCARD UBE2L3 SRP72 SEC11A VPS29 MRPS34 PRDX6 CALM2 RPN1 PMAIP1 TMBIM6 TMED2 CORO1A KIF20B COX8A MGAT1 AKR1A1 UQCR10 RASGRP3 PAX5 C1QBP POLR2H PPIA SSNA1 MRPS6 PSMD2 ALOX5 SYK RPA3 DBI PLEK TXN CLTA COX7A2 NHP2 CCDC141 NASP CCT3 PDE4B PSMA5 CKAP2 CFL1 PUF60 EIF6 VOPP1 EDF1 RRBP1 POLR2E SF3B6 OSBPL10 MX1 TOMM22 CACYBP COXFA4 NDUFV2 SNRPD2 YEATS4 DNPH1 AFF3 ACADM OSTC MIF4GD FCRL5 HMGB2 RNASE6 MMADHC SAT1 PDIA6 COX6A1 UBL5 SEC61B HLA-DQA1 ZNHIT3 TRAM1 VCP MCTS1 PPA1 NPM1 NCOA3 LSM5 TNFRSF1B SMC1A PPIB PGK1 MARCKS NDUFB8 TMEM156 CYCS GNG7 SNX3 CYBB COX7B PHPT1 SYNGR2 SIVA1 RGS2 SMIM14 ECHS1 ACTB TRADD NCF4 KYNU KLF10 MT-ND1 LYST BLNK TRIO HOPX LCP1 RNASEH1 RHOB BCCIP PSMA7 TMEM14C MPEG1 LMAN2 CCL5 GZMH GNLY IRF8 YWHAQ KGD4 ZBTB38 UCP2 ROMO1 IGLL5 ATRAID REEP5 MRPS18C XRCC5 P4HB FKBP11 FCGR2B SESN3 BASP1 GOLGB1 ACP1 PDLIM1 TXNL4A HNRNPAB EIF3M CD82 RPLP1 DPH7 TCL1A ID2 EPHB6 DAD1 NDUFB4 HINT1 DDX39A EBF1 S100A6 PDIA3 CBX5 ANKRD26 MRPL11 PSMA3 CCDC191 TUBB COX17 ITGAE UQCRFS1 MRPL57 RPLP0 TMEM59 ADRM1 SSRP1 SMARCB1 POP5 MRPL18 TMX1 RHOQ BUB3 COX6B1 LYN NCF1 TRAPPC3 VDAC1 SEC14L1 SDHB PSMD7 CSTB COBLL1 TPI1 RPS2 MRPL51 ALDOA PSMB4 SNF8 FTL JUN PARP1 DNAJB11 TMED5 FGFBP2 PKM NDUFA11 SNX5 MYDGF MT-ATP6 ODC1 SOD2 TIMM13 ECH1 PSMD8 CCR6 RPN2 CYC1 MRPL20 PSME2 TIMM17A TAP1 CRIP1 HLA-DMB TBC1D9 HVCN1 CD79B C1D RPL15 NDUFS5 MEF2C MRPS15 GAPDH SWAP70 ARPC5L REXO2 UBE2N HLA-DOA PRDX2 NDUFS6 PPP1R7 KLF4 RPL36AL BLK NUDT21 EIF3I TNFAIP3 ADAM28 LDHB NDUFS3 HLA-DOB TP53INP1 HLA-DPA1 MPG CD74 PSMB8 SERBP1 OAZ1 CDC26 SNRPB COL19A1 PCMT1 BANF1 PTMA NDUFB6 MT-ND2 CD27 SNRPD1 RAN GSTO1 DERL1 MT-CO3 COX5B HINT2 IFT25 SRP9 FCRL2 CCDC18 SRPRA TMSB4X EMC7 PSMA2 SNRPC TMSB10 COX5A LRPAP1 NDUFA2 MZB1 ANXA5 HDAC9 TRMT112 SPCS1 CLIC1 UBB PHB1 PRMT1 EXOSC8 SEMA4B PGAM1 MT-CO2 ANXA4 SLC25A5 HSPA8 CLINT1 RANBP1 CYB561A3 DDOST TTN PSMB2 COPS3 CLIC4 HMGA1 CCT7 COX6C NDUFB10 COPE CTSH MRPS7 PLCG2 DUSP22 GADD45GIP1 XBP1 SNRNP25 COMMD3 LSM2 DUSP2 PARK7 SCIMP TALDO1 RAB8A P2RX5 DENND5B GPX1 FCRLA MCM5 SHMT2 SUB1 WDR83OS NAA38 SDF4 STX10 HLA-DRB5 POLE4 MT-ATP8 LBR VPREB3 HYCC1 CD83 USP1 SLIRP FDPS NDUFB3 SRSF9 EMC4 MTDH MT-CO1 UFM1 RABAC1 CAMTA1 TAGLN2 MIS18BP1 ALOX5AP NOP10 APOBEC3G NAA50 EIF4A3 GLRX TMPO OST4 NPC2 STOML2 SERPINB1 RALGPS2 CHCHD2 ISCU CEP290 YIF1A PRDX1 SSR1 AK2 WDFY4 MRPL34 HERPUD1 MFF IDH2 FKBP2 NDUFA6 PSMB6 GALNT1 COTL1 LY86 HES1 MRPS16 FTH1 NDUFAF4 BANK1 DYNLL1 SS18L2 AREG ITGB1 ARF1 COPZ1 SNU13 IFITM3 NDUFA9 SEC61G BSG PSMC3 YBX1 GAPT HLA-DRA FKBP1A HMGN2 PSMD4 ZCRB1 LSP1 BCL11A CDCA7L HLA-DMA HDLBP CLMB ARL6IP1 DNAJC15 SPIB POU2AF1 IER3IP1 MRPL52 AURKAIP1 CDK2AP2 MT-CYB SEL1L3 IMPDH2 ATP6V0D1 POMP TUBA1B ADAM19 TMEM154 MYL6 TOPBP1 PPP1R14A YWHAE SPINT2 ARPC1B MS4A1 HMGN3 PTGES3 LMAN1 ZFAND6 AIM2 LSM3 RNASEH2C RER1 MACROD2 TMED9 LAMTOR1 SPCS3 AKR7A2 RAC2 SNRPG PSMB1 FKBP3 RAB31 MT-ND3 PSMA4 MDH2 CLPTM1L MT-ND4L PEBP1 TOP1 SERP1 PRDX5 NDUFA12 NDUFC1 BCL2A1 LYAR HM13 LRRK2 MGST3 SLC25A6 ARF4 DAAM1 CCT5 ARPC5 GTF3C6 GPR183 HSPA9 PHACTR1 HDGF CCDC50 S100A10 NDUFC2 ANXA1 PDCD5 YBX3 ABRACL HLA-DRB1 GSPT1 SNRPF GNG5 ERP44 ANAPC11 ERH AP2S1 CYBA ISG15 ATP6V0B RGS1 LDHA MDH1 CTSS CDKN1A CD19 CDC123 SRGN DCTPP1 SNRPD3 DERL2 SF3B5 LGALS1 GOPC MTSS1 GHITM EIF5A S100A4 PPP4C TM9SF2 TXNDC12 RPS19BP1 NDUFS7 TNFRSF13B CD79A PIM2 GZMA
Column: CTM2-12-e689-s007.xlsx-6e_Human-Unnamed_1
Caption: Supporting Information  Click here for additional data file

Genes (244): NFE2L1 SP110 BACH2 KLF3 ARID1A ZNF207 IRF2 IRF8 MIS18BP1 ZNF335 FOXP1 ZNF281 ZBTB2 RELA SOX5 ZBTB1 DMTF1 RLF GTF2I STAT3 ZBED5 MAFG ZNF318 ZNF257 CEBPZ TFAM NFKB2 ELF2 ZFP90 UBTF USF1 SETDB2 AFF4 POU2F1 SMARCC2 BHLHE40 FOS BBX ADNP ZBTB21 NCOA1 ZNF800 PBRM1 NCOR2 HIVEP3 ZFP36L2 PRDM2 NME2 TBX21 TOX2 ETS1 ZNF267 ZNF107 TCF3 AKNA ZNF430 ELK4 RREB1 TADA2B ZNF114 GATAD2B MAF1 SMARCC1 ZNF326 PLEK STAT1 NFKB1 SP3 NR1H2 FOXJ3 ZNF7 TFE3 EGR1 E4F1 RUNX3 MYSM1 REST HIVEP2 ZNF350 MBD1 GON4L ZNF512 RCOR1 ZNFX1 ATF6 TERF1 ZBTB32 NR4A1 ARID4B ZBED1 UBP1 MGA REPIN1 ID3 RERE SMARCE1 ZNF770 ZNF445 ZNF518B HIF1A ZNF160 SRF ZNF605 PAX5 LCOR HIVEP1 ARID1B YY1 NFAT5 NCOR1 TGIF1 TSC22D4 ZNF394 NKRF ZFP30 ZNF506 TET2 AEBP2 LRRFIP2 TOX4 ZEB2 ZNF22 MEF2D ZBTB18 USF2 NSD2 SFPQ ZNF644 BAZ2B DDIT3 JARID2 KMT2C ZNF75D VEZF1 CSDE1 KLF10 IKZF5 IKZF3 MAX SP100 HHEX TCF25 AHCTF1 SUB1 KLF6 ARID4A DNAJC1 TCF12 NR4A2 NFX1 TRERF1 CTCF ARID2 AFF3 POU2F2 IRF5 ZFP36L1 BMAL1 ZNF609 ZNF217 AFF1 ZNF292 ZNF581 CIZ1 GPBP1 SP140 NR3C1 ZNF280D IRF1 ARID5B SON ZEB1 ZNF395 ZBTB43 CCDC88A CREBRF TTF1 STAT6 ELF1 TCF4 TSC22D3 ZNF143 IRF3 TERF2 ATF2 HMGXB4 HSF1 MEF2A MBD2 BAZ2A ZBTB38 GTF3A ZNF518A MIER1 FOXN2 STAT5A ZBTB10 TFEB ZNF236 TMF1 TAX1BP1 ZNF410 MIDEAS ZNF263 MEF2C SSRP1 BACH1 NR1D2 ZNF146 IKZF1 IRF4 REL SREBF2 ZBTB35 DNAJC2 KLF11 ZNF608 L3MBTL3 RBPJ HMGB2 PURA MLLT10 TFCP2 LITAF FLI1 TCF7 ZHX1 ELF4 LRRFIP1 KLF13 ZNF24 ZNF407 CDC5L PIAS1 PBX2 ZNF148 ZNF92 FOXO1 NFYC FOXO3 SMARCAL1 XPA SALL2 BCLAF1
Column: CTM2-12-e689-s007.xlsx-6f_Monkey-Monkey_B_cells_linkList_0_01
Caption: Supporting Information  Click here for additional data file

Genes (135): GPBP1 CEBPZ BCLAF1 SON KLF2 IRF5 ZBTB20 CDC5L JUND BAZ2A FLI1 E4F1 ZKSCAN3 ARID1A CARHSP1 USF1 NCOR1 SMARCE1 GATAD2B KLF6 STAT6 SP110 ZNF646 ZNF292 UBTF GABPA HHEX SATB1 PIAS4 MAF1 TCF25 HMGB2 ZBTB7A ZEB2 SMARCC1 AKNA GPBP1L1 SSRP1 TFAM ELF1 ZNF639 SPIB ZEB1 HMGB1 LYL1 FOXN3 ARID4A CTCF ETS1 IRF2 E2F2 LITAF ZFP36L2 MBD3 ZFP36L1 BAZ2B ELF2 IKZF1 CUX1 ZBTB1 MYB ZNF318 GLMP SOX4 EBF1 MAX THAP11 CENPX KLF3 STAT3 TCF12 STAT1 TFDP2 MTA2 LYAR IRF9 MTA3 ATF4 RFX5 XBP1 LRRFIP1 CENPA BCL11A HMG20B DNAJC2 XPA TSC22D1 VEZF1 TCF4 ZNF622 E2F4 SUB1 TSC22D3 CDIP1 FOXP1 CSDE1 TFE3 AFF3 CAMTA1 NFATC3 ZNF706 REL MEF2C SP140 NR3C1 ZNF644 PURA PLEK JUNB IRF8 TSC22D4 HIF1A MIER1 ID3 ZNF207 KLF13 LEF1 IRF7 SMAD7 TAX1BP1 SFPQ PAX5 CNBP SREBF2 CEBPG TP53 TCF3 MXD4 YBX1 YY1 PHB1 ZMIZ2 ARID4B POU2F2 RELA
Column: CTM2-12-e689-s007.xlsx-6g_Mouse-Mouse_B_cells_linkList_0_01
Caption: Supporting Information  Click here for additional data file

Genes (272): L3MBTL3 CREBL2 CTCF ZNF292 ZNF652 KLF2 ZNF648 UBP1 ZBTB18 ZBTB35 TCF12 TMF1 PHB1 ARID4B ZNF706 SREBF2 GABPB1 ZBTB33 MAFK ZBTB38 ZNF148 CEBPZ ZBTB37 ATF2 CARHSP1 ZNF644 THAP5 MITF ZNF777 MGA CREB3L2 ADNP MAFB RCOR3 TCF4 SUB1 CAMTA1 MIER1 GABPA FOS GPBP1 ZEB2 ZBTB1 FOXN3 SFPQ E2F6 PAXBP1 RBPJ RREB1 NCOR1 TAL1 MXD4 BCLAF1 VEZF1 LYAR NCOR2 MBD2 NFXL1 NFIL3 ELF1 NFE2L2 PBX1 ADNP2 TET2 MEF2A RLF ETV7 MYC MYEF2 REL ZNF236 AFF2 YY1 MBD3 DNAJC2 REST ARID4A AHR ZNF277 PIAS1 ATF6 NFX1 HMGB2 ZNF654 XPA MYSM1 JUN CREBRF MLXIP MEF2C CEBPG KLF17 CASZ1 ZNF407 CDC5L ZNF207 SMARCAL1 HHEX NFATC1 NFKB1 IRF7 FLI1 GZF1 ZNF518A MYBL1 IKZF3 KMT2C ZNF639 RFXANK BCL6 ZFPM1 SP3 ZNF423 ZNF276 DMTF1 SSRP1 EPAS1 PLEK NFYC ZBTB11 SMARCC1 GLMP ZBTB48 HIVEP2 LCOR BACH1 HMG20B ETS2 HMGB3 ZNF76 ZNF319 ZFHX3 THYN1 STAT1 CREB1 ZGPAT BBX MTA3 XBP1 MTA1 RCOR1 ZBTB21 FOXO1 HMGB1 KLF13 AEBP2 NFKB2 MBD4 SP4 MLLT10 ZBTB43 TTF1 ZNF831 PKNOX1 PBRM1 ZBTB2 GATA2 CSDE1 FOXO3 NFRKB ARID1A ZNF608 EBF1 TAX1BP1 KLF7 ZNF280D NFATC3 JARID2 FOXK1 ZBTB46 AKNA HIF1A ELF2 CNBP TSC22D3 KLF6 CBFB TFDP2 ZNF326 ZNFX1 ZBTB10 ZNF711 ATF4 UBTF YBX3 ZNF335 IKZF1 CENPT TRERF1 ETV6 TFDP1 ETS1 ZHX1 ZNF710 SETDB1 LRRFIP2 LCORL HBP1 TSC22D1 IRF2 RUNX1 NSD2 YBX1 NR4A2 ZNF318 FOXO4 ZFP36L1 RUNX3 SETBP1 POU2F1 ARID5B SNAPC4 HOPX NKRF SATB1 GATAD1 GATA3 NR1D2 ZNF622 FOXK2 TFB1M NFYB TCF3 MAFF SON LRRFIP1 TSHZ2 ARNT NFAT5 NFIC NR2C2 SOX5 ZNF516 ZEB1 ZFX PRDM15 ZBTB41 SMARCE1 IRF1 CCDC88A HSF2 AFF4 TGIF1 IRF8 HMGXB4 RERE SPI1 ZNF217 PLSCR1 ARID1B EGR1 NFE2L1 ESR1 NRF1 BCL11A CUX1 ATMIN CREB3 RFX7 ARID2 SMAD4 DNAJC1 GPBP1L1 GATAD2A SMAD2 CREM CLOCK GTF2I MIER3 TEF PRDM2 YEATS4
Column: CTM2-12-e689-s007.xlsx-6h_Pigeon-Pigeon_B_cells_linkList_0_01
Caption: Supporting Information  Click here for additional data file

Genes (270): NCOR1 ZEB2 ZNF341 THRB ZNF296 PAX5 RFX7 AFF3 ZNF212 BCL6 NFKB1 PIAS2 SREBF2 MYEF2 GABPB2 GATAD2B RXRB ZBTB10 RBPJ GTF3A ZNF582 MEF2D SMARCE1 ZBTB44 MEF2A ZNF461 RLF NFYB UBP1 ZBTB25 ZNF624 CREB1 IKZF2 TFCP2 EBF1 CSRNP1 GABPB1 ZNF292 FOXK1 ZNF518B AFF1 GABPA ZNF410 CIC NR3C1 THAP5 ZNF394 MXD1 STAT5A ZBTB41 USF3 WDHD1 NR1D2 JARID2 TFEB MLLT10 PPARD MEF2C SON XBP1 ZBTB2 CREB3L1 DNAJC2 ZNF618 RUNX2 BAZ2B TRPS1 SSRP1 MTF1 ZNF34 HIVEP1 SMARCC1 ZNF420 CCDC88A MBD1 TMF1 ZBTB33 ZHX3 PPARA BACH1 ZNF7 ZNFX1 ZNF540 CTCF PBX2 IRF8 ZNF407 SFPQ MYRFL ZNF335 NR2C1 REL ZBTB20 POU2F1 SP3 HSF2 FOXK2 ZNF654 ZNF652 TOX MECP2 L3MBTL3 BAZ2A ZNF507 TULP4 ZBTB17 TFB1M FLI1 ZNF232 GPBP1L1 FOXN2 STAT3 CREBZF MYBL2 ZSCAN25 ZBTB40 SMARCAL1 ZBTB32 CREB3L2 NRF1 NFXL1 ZNF32 TSC22D2 ZNF398 ZNF746 ZNF692 RUNX1 CSDE1 MTA3 ZNF24 RFX3 TFDP2 TRERF1 LYAR FOXJ2 ZBTB4 MAX AFF2 SUB1 PBRM1 ZNF518A ZBTB38 NKRF IKZF3 AHCTF1 PARP12 TOX4 ZNF384 ARID4B ZNF326 ZNF207 ARID2 HMGB1 IKZF1 E2F3 ZNF706 ZMIZ1 ARID1B SETBP1 LRRFIP2 SMAD5 ZNF664 BBX IRF7 TFE3 AFF4 MBD4 ZNF318 MLX ZNF184 PIAS1 PBX3 CEBPB MITF RERE TADA2A ZNF276 MXI1 CNBP CAMTA1 ATF6 KLF6 ZNF397 PRDM2 RORA MXD4 RARA ARID1A HMGXB4 BCL11A LCOR TCF12 E2F2 GMEB1 MIER1 TCF4 ZNF532 MIER3 ATMIN NME2 ZBTB35 SOX5 NR6A1 GATAD2A ZNF236 JUN GCFC2 PRDM10 BACH2 ZNF711 MLXIP GPBP1 NFATC3 SP4 HBP1 KLF3 PLAGL2 KLF12 CDC5L THYN1 POU2F2 HMBOX1 ARID5A ZNF423 PLAG1 ZNF622 MIS18BP1 ZBED1 MIDEAS RBCK1 ZBTB1 SATB1 KMT2C TAX1BP1 ZHX1 ETV6 TCF25 ARID4A ARID5B IRF4 ZNF48 KLF7 DNAJC1 HLF ZNF512 CLOCK IRF5 MGA ADNP2 TFEC NR2C2 ZNF362 ZNF827 FOXN3 ZFP36L2 ZNF800 TET2 ZNF609 ELF1 STAT1 PRDM1 YBX1 BCLAF1 ZNF704 HMG20A ZNF282 PLEK ZNF567 ZBTB26 ZNF148
Column: CTM2-12-e689-s007.xlsx-6i_Rabbit-Rabbit_B_cells_linkList_0_01
Caption: Supporting Information  Click here for additional data file

Genes (185): NR4A1 CNBP ARID5A ELF4 HMGB2 NFE2L1 IRF1 SP3 GCFC2 SREBF2 LRRFIP2 IRF5 MLXIP ADNP BAZ2B MAFG GTF2I DDIT3 MBD2 ATF3 ZHX1 ZNF292 ZMIZ2 ZNF395 PIAS1 MNT HIVEP2 TAX1BP1 LITAF GTF3A TCF4 MLLT10 ZNF146 IRF8 ZEB2 CSDE1 NR3C1 JUN ATF6 HMBOX1 ETV6 PBRM1 BCL11A SMARCE1 JARID2 SON EGR1 ZBTB1 TMF1 CSRNP1 ZNF24 NCOA1 CDC5L HMGXB4 DNAJC2 KLF10 ATF1 SP100 BBX SMARCC2 REST FOXN2 GATAD2A IKZF3 AFF4 ZNF821 CREB1 ZNF644 RCOR3 GPBP1L1 ZBTB11 ZBTB10 SATB1 ZNF207 ZHX2 BCLAF1 PIAS4 ZNFX1 CEBPG LRRFIP1 YBX1 KLF11 RARA ZNF608 ATF4 FOS IRF2 MEF2C PLEK STAT3 PAX5 STAT1 ZNF706 PRDM15 NFKB2 TSC22D3 CUX1 ARID4B TCF25 TET2 BHLHE40 RELA TTF1 RLF ETS1 ARID1A ID2 RELB FLI1 BACH2 ZNF148 CEBPZ KLF3 TSC22D2 ZNF326 NFX1 SMARCC1 ZNF318 YY1 STAT6 BAZ2A MAX VEZF1 ETS2 ELF1 KLF6 EBF1 HES1 CREBRF SUB1 MIER1 MIS18BP1 MBD4 GPBP1 HBP1 UBTF NR1D2 HIVEP1 MYC ZBTB4 SMAD4 ZFP91 MAF1 NR1H2 UBP1 NCOR1 HMGB1 CTCF ARID4A ZKSCAN1 SPIB PRDM2 KMT2C ZNF354A AEBP2 MGA RERE ZBED6 ZNF622 PAXBP1 RBPJ TSHZ1 FOXO1 SMAD7 FOXP1 XBP1 MBD1 ARID1B NFE2L2 REL SSRP1 ELF2 MYBL2 ZFP36L1 IKZF5 AHCTF1 ZEB1 ATF2 TGIF1 FOXN3 SFPQ NFAT5 NFATC3 USF1 ZBTB2
Column: CTM2-12-e689-s007.xlsx-6j_Tiger-Tiger_B_cells_linkList_0_01
Caption: Supporting Information  Click here for additional data file

Genes (2155): SUGT1 USP4 ANKRD17 TAGLN2 OAZ1 GTF3C5 CD164 SPCS3 SH3BP5 DNAJC9 EIF4B FRYL RING1 NOTCH2 STIP1 PSPC1 MDM4 UBE2G1 YTHDF3 ROCK1 PPIL4 CCT5 ENTREP3 MTSS1 DYNLT3 GIGYF2 SERINC5 MED13L ZNF207 UBP1 MMADHC TTC4 HNRNPH1 TRAF4 ZNF638 DOCK10 NMT1 PRPF18 RBBP6 STARD9 TMX4 ZRSR2 CNDP2 EIF3M EZH2 HIPK3 PTEN TMF1 STRN3 EIF5 SMARCE1 SIRT7 OS9 DIAPH2 NGDN MAP4K4 SNN SCPEP1 CRTC2 G3BP2 DOCK9 AHSA1 KIF2A PPP1R2 NSRP1 IVNS1ABP GBP6 TARDBP MAP1LC3B PPP1CC DBF4 GHITM ACTB RPL15 SERINC3 DHX38 CHD7 DNASE1 S100A4 PTBP2 HEXIM1 PUF60 SLC3A2 CCDC186 CCT2 SNX3 SARNP BZW1 RNF220 INPPL1 CD9 ATP9B BNIP3L SDE2 ASAP1 CCZ1 HNRNPU DNAJA2 HNRNPC SNRPA1 TAOK3 STAG2 PFDN5 ZC3HAV1 MCM7 CCNK RPL27A PSMA6 RPL24 TRA2A TRIM69 S1PR1 HEATR6 ATP11B MON2 TBC1D15 RPS11 IQGAP1 PAXBP1 BANK1 UBL5 PAK2 ILKAP DNAJA1 CEP95 TMBIM6 RBM26 EXOSC9 TRIP12 PDCD10 KDM6A UBA3 SF3B5 SEC61A1 VPS35 WDR75 ALOX5AP RABGEF1 RPL29 ARHGEF18 CUX1 XPO1 CBX3 TNFRSF25 CIRBP FAU METRNL RPL4 ITPR2 VPS13C RBBP4 LITAF SIPA1 GIMAP8 SLC38A2 LYN EGR1 ZHX2 LARP7 ZFP36 PRKCD ZNF644 WAPL FUBP1 AIMP1 RPS3 PSIP1 FOXP1 TMED7 PLP2 CXXC5 GRIPAP1 GPCPD1 KMT2C FNIP1 PHGDH FHIP2A AP5Z1 KDM2B AKAP8 TNRC6A CTC1 BCL11A SNU13 EXOC3 ARIH2 PARP1 RABGAP1 CSNK1A1L CHD2 ERP44 ZNF146 RPL28 EIF2S3 IRF8 AKAP13 PLXNB2 ARPC5 RNF113A MAPKAPK2 N4BP2 RAB14 SAFB2 STK4 LAMTOR2 HIGD1A MYO9B FMNL1 HSP90AA1 TGIF1 TDRD3 SEL1L KLF6 MAX CD74 ZFC3H1 ERC1 ARHGEF7 SAT1 ZMAT2 HSPA9 PSME4 WHAMM UBXN1 LCP1 EEF2 PRP4K PSMD8 ARL6IP1 UBE2A ATP1B3 ARHGAP24 TMCO1 CGGBP1 PSMD12 CNBP RSL1D1 IFI44L TRA2B U2SURP FBXO9 IFI30 DICER1 USP8 TUBB4B HNRNPL KDM5B SMAD7 ATG101 SENP6 SWT1 CHD1L KCTD3 SSRP1 ZFP36L1 AEBP2 TM9SF2 KLF10 ARID1A RNF114 GPATCH11 MFAP1 SIRAL2 NAPSA CNIH4 XBP1 RPL13A SRP14 UBE2R2 CEBPG GLMN KANSL1L CCAR2 PDLIM1 SERF2 KATNA1 PSMA7 EPSTI1 CASP3 HMGCR RGS1 BRD8 SSH2 ZNF326 LPIN2 TRIM28 MEF2C NTAN1 FGD3 PTPN6 LMO2 HYPK NOP10 CHML CD2AP SLC25A33 USP1 IK BAG2 DYNC1LI1 SRP72 DLD DDX50 SFPQ HECTD1 MIER1 GOLGB1 GLRX2 SFT2D1 GRAMD1A MFN1 HERC1 ATP10D AHI1 MAFG PSMD4 XRCC1 NUBP1 PPP6R3 EIF1AY CCSAP ATXN2L TSC22D3 SNX2 SLC39A10 UBE3A TPM1 SPEN DOCK2 EIF3G STAT1 INPP5F RPL37 FAR1 PPP1R16B PPIB NR1H2 SF3A3 ELOVL5 YBX1 LRRFIP1 CELF2 SLK AFF4 SYPL1 PITPNB NAP1L1 YY1 MDM2 EBAG9 LFNG GAPVD1 PIK3CD SHPRH CCDC134 ARHGEF6 CERK GPATCH8 CARD11 PPP1R10 PPP6C BCAP31 DNTTIP2 CCPG1 EIF5B VPS16 SUSD3 MALT1 CAST RARA CSPP1 EIF3H EIF3E PMAIP1 MOB3A RIPK3 HMGB2 HSPH1 PDCD4 PRPF6 SPTAN1 LRIG1 MYO1G TRIM56 RPGR BMS1 STAT3 SYK MBD2 RBM25 ATXN7L3 CENPC DDX5 REV1 PHF12 PRDX1 GLUL R3HDM2 RAB4A FADS3 CD82 UHRF2 ARPC5L IST1 SLAMF6 ESYT2 TNFRSF1B TOP1 HDGF CIITA SYNGR2 UBE2L5 EIF2B4 POMP HDAC7 STT3B RPS3A EPB41 SLC38A1 THRAP3 SNRNP70 CD81 RBM8A IMMT MAP4 CAPNS1 ATE1 POLG RALGPS2 NPM1 RPLP1 XRN1 RPS13 SENP2 TUFM PPP1R15A RPS8 DDX24 DNAJB8 CEP135 MYO10 IFNGR2 RACK1 MPC1 PSMB4 SCAF8 ACTG1 CNTRL NCOA1 UCKL1 U2AF1 MICU2 ESCO1 CTDSPL2 SUMO2 CDADC1 MAT2B AHCYL1 ZC3H14 GNL3 CEP85L BCL3 NUCLEOLIN SMNDC1 VEGFA ITGB7 CENPU EIF4H EFR3A MORF4L1 RNF145 METAP2 PIAS4 NRDC SNRNP48 TXNDC9 INSIG1 LUC7L SERINC1 RPAP3 PAXIP1 RPL35 KRR1 AGTPBP1 ATP6V1G1 EIF2A PNRC1 UBE2J2 BIRC2 ZFR CCNDBP1 DUSP5 ATP6AP2 TTF1 ARFGEF1 FOXO1 PSMD1 ZBTB1 NIPBL RPS18 CSK SUDS3 KIAA0232 RPL5 S100A10 GRK6 BLNK NBR1 RNF168 MTDH DHX8 WRAP73 RICTOR PGAM1 GIT2 DDX41 HSPA8 PSMD6 SLU7 HK2 TLK2 TBK1 ZNF622 MAGOH ARHGAP25 HNRNPR RPS10 KMT2E NSMCE1 NAA16 PUM1 NUMA1 ATL2 MIPEP JAK3 CWC25 SMAP1 HSBP1 SIDT2 RPS6KB2 USP33 PRPF39 RYBP HELZ ARID1B RBM10 KAT6A FMR1 WDR1 ASXL1 CALR RGL2 BRD7 PRKD3 GM2A ADGRE5 ANKRD13A NIN PRKAR1A SMARCC2 TIA1 STAT6 SEC16A RAB10 PPIG SRPK2 PFN1 TMEM107 ETS2 NOP14 MTMR3 G3BP1 TPRG1L SLC40A1 CD53 GTF2F1 POLD3 CCT4 TRIP11 PPM1G SLC25A13 XRN2 SRSF3 DIP2B WASF2 PCNP ARPC4 LYST TRAF3IP3 EIF4A2 TRIB1 SNRPD2 CSTB SLTM IRF5 IPO5 SMC5 TMEM140 SRSF6 SF3B3 TRAFD1 PTPRC POLR2F SEC24B SBDS QRICH1 RPS19 SPN AZIN1 RASGEF1B LASP1 ITGB1 MDN1 TCF25 PMEPA1 TSHZ1 VDAC2 YPEL3 SMS DHX40 SRSF11 SNRPD1 SEC63 CCNL2 PDIA4 ACAP2 SNX14 TOMM6 ATF7IP ZNF608 JOSD1 CD44 NDUFS2 WTAP MFNG PPP1R18 TTC39C ZBTB2 CSRNP1 PIKFYVE SMAD4 ZKSCAN1 RBPJ MKRN1 ARID4A NOL8 SNRPN TPM3 MYO9A TNIP1 SUMO1 USP24 SYCP2 SNF8 MICALL1 LMBR1L NFKBIB DENND1C VCP GABARAPL2 NDEL1 SEC31A WIPF1 ELAVL1 SAP18 KLHL24 RPRD2 MSH6 BASP1 GRAP SARAF PLEKHF2 LDLRAD4 SQSTM1 NFE2L1 ZMYND11 POLR2A MAN2A2 RNPEP AIDA MAN2A1 ATOSA SLC9A7 SNRNP200 STXBP2 DIAPH1 SRSF5 UAP1 FAM204A ZNF395 CANX INTS6 GPS2 ATXN2 PABPN1 NEMF ARL5C NACA2 PSMA4 ZEB2 RBM7 FNBP4 CCDC127 RPL13 LIMK2 USF1 CTSH PSMD13 NT5C2 TRANK1 GGNBP2 KDM3B EHMT2 ACP1 RPL10 DENND2D SYNE2 COPB1 PTPRE RPS12 NFKBIA MAT2A BBIP1 GPBP1 MNT NCOA3 TMED5 RNF138 SATB1 TOMM20 DEK SNX1 RPL39 CCM2 PHF23 CRLF3 ANKRD44 GOLGA4 UNC13D SYNCRIP TXNIP ARHGAP9 REV3L AKAP8L LRCH1 SECISBP2 RPL26 CD40 TOP2B CORO7 SUCO FEM1C UBE2I SP3 GPBP1L1 UTP18 UBA2 CD68 DENND3 SRRT TPD52 SMIM11 YTHDC1 CWC15 WBP4 RPS15A PRDX6 HNRNPF TBC1D1 HDAC5 ABI1 ENSA CLK1 ITPR1 ANP32A RANBP9 PHF20 ITSN2 MCPH1 HNRNPD HINT1 GGH KIAA1143 TKT MYLIP COTL1 ARPC1B TAF2 EIF3L CCDC50 NECAP2 GADD45A MYO18A RBM22 TUBB DENR FCF1 MAF1 PNRC2 RPL23 PSMB1 DYNC1H1 RASSF5 USP34 ZFAND6 ATM BLTP1 VPS29 STK10 PIP4K2A PPP1R12A GNPTAB HCFC1R1 TRIM33 AMZ2 GSPT1 ATF6 STARD7 TDP2 ELMO1 HSP90AB1 AASS IPO7 RIC1 ANXA11 GADD45B SH3KBP1 BTG1 STK24 RPS7 EP300 C2CD5 CEBPZ IFT20 TMEM129 CD36 KRAS ACTR2 GNG2 RAPGEF1 VEZF1 NAIP PPP3CA VAMP3 GGA1 FAM13B AP2B1 DENND6B OSBPL9 RBM27 MSN SIN3A DMXL1 RAB3GAP2 ALDOA SMARCA5 RAB5A PRNP KDM3A SREK1 DDAH2 CDV3 ARHGAP15 TP53INP1 CSF2RB SPECC1L MACF1 MTPAP RCOR3 SETD2 CD83 BAZ2A BHLHE40 RGS18 ACAP1 AHNAK RPL31 NKTR MBD1 KLF3 EIF4A1 SLC4A7 RAVER1 NKAP DOCK8 MORF4L2 HMGB1 UBXN2A VMA21 CREG1 CAPZA1 DDX27 YTHDC2 GABARAP TRAF5 STAU1 RAB7A OTUD5 ROCK2 GPX1 PFDN2 PLCG2 RTN3 BACH2 ELL3 NR3C1 PAN3 F13A1 PRRC2B BOLA3 SPTBN1 DDX6 CCDC141 PPP2R5C ARHGDIB PRKX IL27RA ATP6V0B CDK5RAP2 FCGR2B SNX5 ARPP19 SRSF1 AGO2 AP3B1 NFKBID NUP153 B3GNT2 RABGGTB CYLD TAF1D RSF1 GTF2I SET NUCKS1 PTGES RPLP0 FKBP2 ANKRD28 BTF3 GPATCH2L DGKZ BIRC6 TNPO3 WDR37 UNC119 TBC1D5 ACSL4 DNAJC25 N4BP2L2 PPDPF SNX29 SGMS1 RAB2A DDIT3 ST3GAL5 RAB31 CD19 CYTH1 SESN3 ZC3H15 DPP8 CHMP4A CNOT1 SLC25A3 CDK9 ACTR3 HIVEP1 ELF1 MYBL2 KMT5A BACE2 CLASRP GPAT4 CBLB SPATA21 FCRL3 CEP112 ARID5A PPP4R2 NFKBIZ HSPA1B GKAP1 KTN1 PHF11 STRN IRF2BP2 FOXN3 OPTN SPIB ZNFX1 JAK1 TBC1D14 LIMS1 TOPBP1 RPS6KB1 STRAP GPAA1 EMB CD47 PTGES3 NSA2 S100A11 CRNKL1 PPP4C WDR33 PPP2R5A EIF4G2 FYTTD1 FBXW9 GLG1 ARF1 TANK SPTY2D1 TMEM87A UPF2 USP25 ERO1A HAUS3 UBAP2 PSME2 RHOQ MAPRE1 FAM32A RBL2 USP47 FLAD1 PABPC1 AGGF1 OCIAD1 HSP90B1 CSRP1 VPS72 UPF3B TAF11 PDAP1 POFUT2 PPP2R5E RASSF1 DNAJC3 RPS20 EEA1 BRD10 TCEAL4 CNN2 PSMA3 PAPOLG SORL1 CHCHD2 TESC ZC3H7A RERE BBX TMSB4X NSMAF RMND5A NOL11 ST13 KHDRBS1 UBXN4 CCNI MICAL1 KIF5B PNISR ZNF318 XRCC5 GNG11 RAP1B RPL34 GTF2F2 NAPRT PDE4B DERL1 YPEL5 RPL3 ACSL1 EIF2S2 RAN MCUR1 TXNDC5 PPIF SMAP2 CREB1 NBN DDIT4 RPL36AL PAX5 NIFK PUM2 SETX DHX15 TET2 ZNF451 FXYD5 GCNT1 CDK12 PAIP2 CMTM6 YWHAZ ABCF1 CWC22 USO1 RPL9 BTG2 CLCN7 FUS TOB2 ANKRD49 BAZ1A IREB2 SNW1 RHEB GNB2 ILF2 WAC NCOA2 MCM3AP PDCD6 GSK3B SPAG9 CUL1 KMT5B RBM33 GSE1 RNF19A RPL22L1 PNPLA3 USP16 UBR1 PLEKHM2 PIP5K1A NCOA7 SFSWAP PCBP1 SMARCA2 HSPD1 CTDNEP1 ITCH NDUFA13 HIPK2 GTF2B AUP1 FAM81A TCERG1 CCDC43 USP9X NRBP1 EIF4G1 CD69 FAM107B PRKCB SRSF7 IFT81 HNRNPA2B1 ZNF706 TXNDC17 SMIM19 IL1A IL2RG FXR1 DDX46 ARIH1 DHX9 AKAP9 PPM1B UBE2B OSBPL8 USP7 SAFB TNF VAV3 RELA SLC20A1 FTH1 RHOA NDFIP1 CDC5L PPP2R3C AAMP ACSL3 RPL7 UBN1 STK38 AMIGO2 RSBN1 EPCAM ASRGL1 SNX10 SRP68 SEC23IP ESF1 DNPEP CEP350 ZCCHC8 COQ10B STRBP TPM4 SH3BP2 TIMM9 RPL10A ZC3H13 RIPK2 RPL18A NUB1 GTF3C1 SNUPN SH3BGRL3 PPTC7 RPL18 BRD2 SLC43A3 CREBBP DUSP16 ST6GALNAC4 RALA GNA13 AHCTF1 RNF213 LRRFIP2 BRD1 RAB21 ZBTB4 KDM5A HECTD4 BRAF SNRPE SUPT16H RALBP1 FAM168B RPL30 CHFR SF3A1 SMURF2 EHD1 CDKN2AIP ARHGAP17 CSF3R CLDND1 MSL1 MYO5C UBE2J1 SREBF2 KDM1B SOS1 RAB18 BUB3 EIF3F SLA VAPA PLIN2 CPT1A WDR45B RLF EIF4G3 HOOK3 FGD2 RSRC2 PPP2CA ADCY7 GDI1 PSMB8 ANP32E RAC1 TSPAN14 RPL32 TERF2IP CTR9 SHMT2 HDLBP ACO2 RPSA RPS14 RPL7A ETF1 SUN1 ATF2 HVCN1 VPS13A ANXA5 GNB1 SLC2A3 OTUD4 OXR1 SAMSN1 SMIM14 RB1CC1 TAX1BP1 GPI LUC7L3 SH2D3C CCDC12 EWSR1 HES1 PHF3 SMC6 MATR3 OTULIN PSMC5 IL1B CCT6A SOAT1 RASAL2 ADD3 RNF20 EZR SF3B2 IQGAP2 ARHGEF1 MAP3K8 SIRT2 MGAT1 GATAD2A CCDC88C GMIP OSER1 RALGAPB MARK3 LBR RUFY1 TPP2 HMGN1 CFLAR NFX1 TCOF1 TP53BP2 ZC3H7B FOXN2 F11R STAG1 PAF1 SSR2 CCDC59 LARP1 UBA52 RUFY3 MTF2 CCT3 RPS23 ABI3 LAMTOR5 THBS1 DNMT1 DNAJC2 PSMC1 HCK RASGRP2 PLAUR MOB1A AGFG1 KIDINS220 SF1 ZC3H8 FBXO11 SKIL MORC3 DHX36 PSAP TIMP1 SWAP70 GNAI3 ISYNA1 UBR4 STXBP3 CPSF6 SUZ12 RPL22 HECA ARPP21 PTPN1 NFKBIE IKZF3 USP15 LLPH DCAF5 PEBP1 PHRF1 PUM3 CHTOP ZCCHC2 IKZF5 TNRC6B COPS2 PCM1 RLIM TMED10 CLTC ARB2A HMBOX1 YWHAQ JAKMIP3 DDX18 DUSP26 PPP4R3B CEP295 ILF3 SMC1A TRAF7 PDRG1 PCBP2 SSB PIK3AP1 RGS19 RPL14 TSC22D2 CXXC1 DNM2 FCMR RBM3 RIOK2 SMARCA4 TNFRSF13C SEC62 PTPN2 WHR1 STX12 FIP1L1 HP1BP3 RPL8 MAN2B1 NPAT HSH2D RELB FTL TTC17 TRRAP CDC42 RAB3GAP1 PAPOLA UBXN7 AMD1 NCOA6 PHC2 TM9SF3 ARCN1 GMFG BPTF DUSP10 DCAF8 PRPF38B SMC3 SUPT6H LSG1 ENDOD1 GCFC2 DBNL TAF1B RPL12 JARID2 SETD5 CHD9 ELOF1 ZCRB1 CDS2 SLC16A13 RC3H1 ITPR3 UBE2S HMGXB4 ODC1 LPIN1 ZNF24 RPL21 SLC4A1AP ANKIB1 PAFAH1B1 SH2D2A SLCO4A1 OPA1 EIF3K DKK1 NANS TRAF6 CSNK2A2 ITGA2B PTCD3 ELF4 AQR CHD8 WDR43 APPL1 ETV6 ARHGAP30 DNAJC7 TAF7 TMPO SNRPC ARL14EP RILPL2 MYH9 TPR ARHGAP5 JUN TCP1 NXF1 TCP11L2 SYNE1 BUD31 EIF3D IGF2R GLRX3 ATF4 HNRNPA1 MIS18BP1 VAMP8 BRWD1 JMJD1C SLMAP SON NAA10 RPL11 DYM HPS4 TGFBR2 SEC11C YLPM1 CDK13 EAPP BLTP3B RALGDS CD37 NUDC CD63 CXCR4 EIF2AK4 GAPDH TNIK MYC ERGIC1 MRPL57 HNRNPA3 UPP1 ATF3 CHD1 WBP11 TMEM154 GTPBP4 RIOK1 EIF4A3 VAT1 LAS1L EIF3J URI1 EIF2B5 PABPC4 ARPC2 SDF4 CD55 OGT OSGEP TMBIM4 HTATSF1 HERC2 CSDE1 RPS26 SPOP MRPS24 IGSF9 RPS16 DYRK1A WDR82 SUB1 SCAPER RPS17 NOP58 BCL2A1 ARF4 EPG5 YTHDF2 UBAP2L CCDC66 OFD1 SKAP2 BCLAF1 SLC43A2 PNN CALD1 HDAC2 CCT8 RNF19B PDS5B ANKRD12 DDX42 METTL9 KMT2A ETS1 ESYT1 KANSL3 PRDM2 MYL6 RNF38 CEP290 CBLL1 NFKB2 PBRM1 ARPC1A MGAT5 VCL ARF6 HYOU1 BOD1L1 ZNF292 S100A9 GCC2 SMG7 KLC1 FAS HUWE1 RNFT1 CALM2 NUP214 PPP1CB UBE2D2 NCOR1 RRP1B MAP3K2 WDFY1 VPS41 RPS4X GTF3A TIPARP PDCD6IP RSBN1L IL16 MAP3K1 DDX52 UBE2H KIAA0040 IWS1 CTNNB1 FBXW7 RNMT EEF1G PSME1 ZEB1 DDX19B IFRD1 HBP1 GTF3C3 NDUFB2 GNAS EPC1 CELF1 DNAJC13 SEC14L1 NCF4 RDX UBR3 KLHDC3 EEF1B2 RBM34 DOCK11 ACIN1 RNF10 HNRNPH3 CHMP2A UBE2K VPS4B PSMC6 RPL19 TMEM131 RBM5 PCF11 TAGAP CORO1A RBM15 NOL7 CLEC2D PRPF40A FBL SMC4 PPIA S100A8 VIM CECR2 NCKAP1L MRPS18B LSP1 IRF1 TAOK1 BRD9 ADNP MRPL27 VARS2 SHARPIN SIRT1 TYROBP DAPP1 ELL2 SKP1 NASP FERMT3 PTPN11 MYL9 HLTF NBEAL1 SYF2 ARRDC3 FLNA LDB1 UBR2 PHF20L1 NUCB2 WDR11 UBE2V2 CCS TAF1 WDFY4 LCP2 DDX39A SVIL NOLC1 SPG7 SF3B6 UIMC1 SRSF4 KCNA3 SMARCC1 ARPC3 ELF2 RABEP1 SRSF10 PRRC2C SMG1 CYSTM1 ZC3H11A FLI1 CLTA RPS29 TAPT1 FAM193B AKIRIN2 CDKN2D YEATS2 SRP54 S100A6 TGOLN2 TNPO1 CCNG2 PDIA3 RBM39 PDE7A SEC61G ANKRD26 PNPLA8 HUS1 BCOR FN3KRP EEF1A1 KANSL2 MAP7D3 PPP1CA GLYR1 RIF1 RASA3 NAMPT TCF4 CTCF CLPTM1L MSL2 RPL27 RPS9 UBR5 CNOT2 CLIC1 MFF ZNF148 HNRNPM BECN1 CSE1L VTI1B NR4A1 FYRD1 REEP5 SRGN TAP1 RPN2 WNK1 EID1 SLC71A1 NEDD4L RPIA PHF14 DDX39B DUSP1 SRRM1 PIK3C2A FBXW2 CYFIP2 BTAF1 UBE2D3 EIF3A YWHAH TXNL1 SELL SF3B1 ZZEF1 APBB1IP MCL1 CXCR5 TAF15 EIF2AK3 CCND2 TRAF3 LSM14A SART3 LAPTM5 ATRX WSB1 CR2 UBE4B PDLIM2 ATAD2B ARAP1 HEATR1 KAT6B GOLGA2 HELLS PDIA6 UTRN CEP57 KMT2D PCNT SERBP1 PPM1A EMP3 ZFP91 PSMB7 CD5L SCAF11 PHF5A XPO4 RPS5 TAF3 RASA2 PPP4R3A PRDM15 SRPRA CCNL1 MBTD1 RFC1 CFAP36 RPS6 TRAPPC5 DDX3X MAP4K2 CNOT7 CIRSR STX7 PER1 SCLT1 SP100 RAD21 RTF1 UBB NCAPH2 USP48 EIF5A ZHX1 COBLL1 CASC3 ATG2A RCSD1 RPS2 SOD2 ASH1L DNAJC8 GOSR2 NCBP3 ZMYM2 RBM6 RNPC3 DNAJB1 TIGAR UBE4A ANKRD11 HNRNPK RBBP7 RALGAPA2 PTBP3 DDX21 BAZ2B LARP4 RNF7 ATAD2 LNPEP CWF19L2 TCEA1 IFNAR2 JMY MBD4 SHOC2 ZBTB11 HIVEP2 THOC2 TAF8 PHIP ITGA4 SS18 PQBP1 CLK2 EP400 ZZZ3 RPS25 BRD3 MYO5A BAG6 CAPRIN1 EHBP1L1 PITPNC1 SLBP TLN1 CSGALNACT2 DCUN1D5 TBC1D9 NSD1 SIGIRR PFKP SLC30A5 BAP1 CLK4 EIF3I CEP170 ISCU WDR26 UBTF SLC35F5 ERCC6L2 AVIL KLF11 PKM LGALS9 ZFAND5 ATF1 ATAD1 ZNF821 MGA AP1B1 SMPD4 CALCOCO2 SBNO1 CNOT6L KPNA4 DDB1 FMNL3 SMCHD1 EIF1B KIF1B CDC73 POLK KSR1 RPL37A ZNF354A PIAS1 GRB2 PPP2R1A MAPK6 UBAP1 PDS5A IP6K2 ARFGEF2 SNRPB2 CLIP1 FRG1 ATXN7L3B GNAI2 ATP2B1 SLC25A6 SUPT5H KPNB1 STARD10 ENO1 WDR48 SECISBP2L SLC12A2 NDUFA2 ARMCX3 DYNLL2 MBNL1 RANBP2 AFTPH MADD IRF2 DAZAP2 TACC1 RALGAPA1 DIDO1 ANP32B TMEM70 NFAT5 TIAL1 DKC1 ZFAND2B HSPA4 EEIG1 RBM18 PRPF8 RAPGEF6 MPHOSPH8 STARD3 DDX23 RAP1A TOPORS CD48 CLIC4 RPL36 DNAJC21 REST ZBTB10 MYO1E GMPS CTNNBL1 LRBA HERPUD2 ZNF106 CEP120 CTSK ITGB3 ST3GAL1 PPP3R1 TPT1 ASCC3 FAM177A1 SDCBP GALNT1 IL23A SC5D DYNC1I2 PELI1 PRKRIP1 RIOK3 MED13 EEF1D PJA2 VPS13B FOS YWHAB MLXIP RPL35A PA2G4 GYPC TOB1 VASP SNAP23 HSPA5 GNL1 EXOC5 PICALM SLC9D1 MIA3 TBC1D17 EML4 GTF2H1 TUBA4A SSR4 LONRF1 RABGAP1L CCR7 NFATC3 RPL23A ACBD3 MED1 HBS1L ZCCHC7 FNBP1 REL DENND5A NR1D2 SNRPG LTV1 NAA15 KRI1 BBC3 CCNT2 IMPDH2 PRPF3 CLINT1 CAPG ABCC1 KPNA3 ZMIZ2 ATP6V1B2 BIN1 TTC7A ID2 HNRNPDL DUSP11 SMARCD2 PPP2R2A CHD6 NONO CUL4A FBXW11 DENND4A LRPAP1 WBP2 RBM17 INO80 G0S2 SPOCK2 MLLT10 RPF1 ARAP2 CHD3 RPS24 CD79B CFL1 NOP56 TXLNG B2M CLEC17A DUSP2 PLEK PTP4A2 RAD50 SH3GLB1 UBA6 ZRANB2 AGPAT2 CREBRF CALU PPP2CB BDP1 CAB39 SYVN1 CACYBP STK17B CUL3 EBF1 MAN1A2 ARID4B CCAR1 RAB1A CLIC5 BAZ1B ITM2B RPA3 KDM7A RPL6 PI4KB MYCBP2 SRRM2 ZBED6 NT5C3A RPS27A PHACTR1 PGK1 NFE2L2 CAP1 ROMO1 DHX29 PSMD2 RAB4B CHD4 HERPUD1 RWDD1
Column: CTM2-12-e689-s007.xlsx-6j_Tiger-Unnamed_1
Caption: Supporting Information  Click here for additional data file

Genes (102): MTA2 TTF1 THAP4 MAF1 NFE2L2 MLLT10 ZHX2 RELB HMG20A IRF1 BAZ2A XBP1 IKZF1 ZNF319 IRF8 SMARCE1 CEBPB ZNFX1 ZFHX3 IRF5 MEF2C MBD2 GPBP1L1 FOS PHTF1 ZBTB20 USF2 ZBTB33 TFDP2 MEF2D ATF1 ELF2 SMAD2 CEBPG CREBZF ZNF395 RLF ZNF296 ID3 STAT2 HMG20B BLZF1 SP6 ATF6 ETS2 MYEF2 PHB1 REL UBTF CARHSP1 ARID4A TERF2 SAMD11 CBFB HOPX IKZF2 PAX5 ZNF341 IRF2 PBX2 TP53 NFYC FOXK2 SOX12 SP1 TGIF1 TCF12 YBX1 TFEB ZNF706 SPI1 ZBED4 SMARCC1 CUX1 NFKB2 KHSRP TFAM ZNF292 LITAF CREB3 ZNF622 ZNF148 PLEK SFPQ CEBPZ CSDE1 MAX ARID2 NR3C1 STAT4 ZNF865 PIAS2 EGR1 BHLHE40 MLX GABPA HMGB2 BATF3 HIVEP2 NFE2L3 ZBTB11 TCF25
Column: CTM2-12-e689-s007.xlsx-6k_Zebrafish-Zebrafish_B_cells_linkList_0_01
Caption: Supporting Information  Click here for additional data file

Paper: PMC8800483 (part 7 of 12)
